Paper: PMC5326813
Source: Rummagene, which extracts columns of genes from supplementary tables. Genes are given as human symbols even where the study used another organism, and not in the table's order.

Column: mmc3.xlsx-Putative_RDDs-gene
Caption: were located in Alu regions, and all were of the A-to-I type (Figure 1A; **Table S2**)  Table S2. Putative RNA-DNA Differences in In Vivo Samples, Related to Figures 1, 2, 3, 4, and 5
Genes (2410): A2M AAR2 AARS1 AASS AATF ABCA1 ABCC5 ABHD13 ABI2 ABL1 ACAA1 ACAA2 ACACA ACACB ACAD9 ACADS ACAP1 ACAP3 ACBD7 ACCS ACIN1 ACO1 ACO2 ACOT8 ACP5 ACSF2 ACSF3 ACSL1 ACSL4 ACSS2 ACSS3 ACTB ACTG2 ACTR1B ADA2 ADAM17 ADAM19 ADAMTS1 ADAMTS12 ADAMTS15 ADAMTS2 ADAMTSL4 ADCY4 ADCY7 ADCYAP1 ADD1 ADGRB2 ADGRG1 ADGRL2 ADH1B ADHFE1 ADI1 ADIPOQ ADIRF ADISSP ADNP2 ADPGK AEN AFTPH AGAP3 AGL AHCTF1 AHNAK2 AHR AIF1L AIP AK1 AKAP1 AKAP13 AKAP9 AKNA AKR1B15 AKR1C1 AKT1 ALDH4A1 ALDH6A1 ALG10 ALG10B ALG2 ALG6 ALKBH2 ALKBH3 ALOX5 ALPL ALS2 ALS2CL AMDHD2 AMOTL2 AMPD2 AMZ2 ANGEL1 ANKDD1A ANKEF1 ANKHD1 ANKIB1 ANKMY2 ANKRD12 ANKRD13A ANKRD28 ANKRD30A ANKRD30B ANKRD36 ANKRD49 ANLN ANO1 ANP32E ANPEP ANTXR1 ANTXR2 ANXA2 ANXA3 ANXA6 AOAH AP1M2 AP2A2 AP5M1 APBB1 APCDD1 APEH APH1B APOBEC3F APOBEC3H APOC1 APOD APOL1 APOL3 APPL1 APPL2 APTX AQR ARCN1 ARFGAP2 ARFGAP3 ARFGEF1 ARFGEF2 ARFGEF3 ARHGAP21 ARHGAP30 ARHGAP32 ARHGAP35 ARHGAP45 ARHGAP5 ARHGAP8 ARHGEF1 ARHGEF10L ARHGEF11 ARHGEF40 ARID4B ARID5A ARMC6 ARMCX5 ARSA ARSB ASB1 ASB3 ASB8 ASCC1 ASCC3 ASH1L ASH2L ASNS ASPM ASPN ASXL1 ATAD3B ATF6 ATF6B ATF7IP ATG4A ATG4C ATG5 ATG9A ATIC ATL1 ATOSA ATP11B ATP13A1 ATP2A3 ATP5IF1 ATP6V0B ATP6V1A ATP6V1E1 ATP8B2 ATP9A ATRIP ATRX ATXN1 ATXN3 AZIN1 B3GNT5 B4GALT7 BACE1 BASP1 BAZ2A BBS1 BBS2 BBS9 BBX BCR BCS1L BDH1 BDP1 BFAR BGN BHLHE40 BICD2 BICDL1 BIRC5 BIRC6 BKGD BLCAP BLTP2 BLVRA BMAL2 BMERB1 BMP8A BMP8B BMS1 BOD1L1 BORCS7 BPNT1 BPTF BRAP BRD1 BRD10 BRD2 BRD7 BRD9 BRF1 BRMS1 BROX BRWD1 BRWD3 BSCL2 BTN3A1 BTN3A2 BUD13 C11orf52 C11orf58 C1QC C1QTNF3 C1orf116 C1orf162 C1orf167 C21orf58 C22orf39 C2CD2L C4orf33 C5orf22 C5orf46 C6orf120 C6orf47 C8orf76 C9orf72 CA12 CA5B CACNA1D CACNB3 CACNG4 CAD CADM1 CALCOCO2 CALHM2 CALML5 CAMK1D CAMSAP2 CAMTA2 CAND1 CAPN1 CAPN15 CAPN3 CAPN8 CAPRIN2 CAPZA2 CARD16 CARM1 CARS2 CASK CASP1 CASP10 CASP6 CAVIN2 CBLB CCAR1 CCDC107 CCDC124 CCDC125 CCDC144A CCDC186 CCDC25 CCDC34 CCDC43 CCDC47 CCDC51 CCDC57 CCDC66 CCDC74A CCDC74B CCDC82 CCDC88C CCDC90B CCDC91 CCDC92 CCHCR1 CCL2 CCL21 CCL28 CCN2 CCNA2 CCNH CCNI CCNYL1 CCR5 CCR8 CCRL2 CCT2 CCT7 CCZ1B CD177 CD27 CD276 CD2BP2 CD3D CD47 CD72 CDC27 CDC37 CDC42BPA CDC42BPB CDC6 CDCA8 CDH13 CDK11A CDK18 CDK5RAP2 CDK8 CDR2L CDS2 CEACAM1 CELF1 CELSR1 CENPC CENPH CENPK CENPM CEP192 CEP250 CEP43 CEP55 CEP57 CEP68 CEP70 CEP72 CEP85 CEP95 CERKL CERS4 CERS6 CERT1 CFAP68 CFH CFI CFLAR CGAS CGN CHAMP1 CHD1 CHD1L CHD3 CHD6 CHD8 CHFR CHM CHMP4C CHMP7 CHRNB1 CHRNE CHTOP CHUK CIAO1 CIDEC CILK1 CILP CISD1 CKMT1A CLASP2 CLBA1 CLCC1 CLEC14A CLEC18C CLEC2D CLEC3B CLHC1 CLINT1 CLIP1 CLK3 CLPSL1 CLSTN1 CLSTN3 CLYBL CMKLR1 CMTM8 CMTR2 CNKSR3 CNNM4 CNOT1 CNOT11 CNOT12 CNOT2 CNPY4 CNTNAP3B CNTROB COG3 COG5 COIL COL10A1 COL11A1 COL12A1 COL27A1 COL5A3 COL6A1 COL8A2 COLEC12 COMMD2 COMMD8 COP1 COPA COQ3 COQ7 COQ8B COX19 CPAMD8 CPD CPNE7 CPNE8 CPSF1 CPSF4 CPSF6 CPT1A CPT1B CPVL CPXM1 CRBN CRCP CREB1 CREB3L2 CREB3L4 CREBBP CREM CRISP3 CRISPLD2 CRLF3 CRLS1 CRNKL1 CSF1R CSF3R CSRNP1 CST2 CSTF2T CTAGE9 CTBP2 CTDP1 CTNNA1 CTNNAL1 CTPS1 CTR9 CTSD CTTN CUL5 CUL7 CUX1 CWC22 CWC27 CWF19L1 CXCL12 CXCL16 CYBC1 CYFIP2 CYP1B1 CYP27A1 CYP2C8 CYP4X1 DAAM1 DAGLB DALRD3 DBN1 DBT DCAF12 DCAF16 DCAF4 DCBLD1 DCK DCP1A DCP1B DCTN4 DDB1 DDHD2 DDR1 DDR2 DDRGK1 DDX11 DDX19B DDX20 DDX23 DDX27 DDX28 DDX31 DDX41 DDX46 DDX54 DDX55 DEGS2 DENND2D DENND4B DENND5A DENND6A DENR DEPDC1B DEPTOR DERL1 DERL3 DESI2 DET1 DGKZ DGLUCY DGUOK DHDDS DHRS1 DHRS4 DHX29 DHX34 DHX36 DHX58 DIP2C DIS3 DIS3L DISP1 DLG5 DLST DMAC2L DMPK DMTN DMXL1 DNAAF4 DNAAF5 DNAH14 DNAH5 DNAJA4 DNAJB9 DNAJC13 DNAJC15 DNAJC17 DNAJC2 DNAJC25 DNAJC4 DNM1L DNTTIP1 DNTTIP2 DOCK10 DOCK2 DOCK6 DOP1B DPP10 DPP4 DPP8 DPYSL3 DR1 DRC4 DSC2 DSP DST DTNB DTYMK DUS3L DUSP5 DXO DYM DYNC1H1 DYNC1LI1 DYNC2H1 DYNC2I1 DYRK1A DYRK2 DZIP1 DZIP3 E2F4 E2F5 EBF1 EBNA1BP2 ECE2 ECI2 ECM1 ECM2 ECPAS EDEM2 EDIL3 EDNRA EEA1 EEF1A1 EEF2 EEF2K EFHD1 EFR3A EGR1 EHBP1 EHBP1L1 EHD1 EHMT2 EIF2AK1 EIF2AK4 EIF2B3 EIF3A EIF3D EIF3F EIF3J EIF4G3 ELMOD3 ELN ELP1 ELP2 ELP3 ELP6 EMB EMC1 EMC3 EML1 EML4 EMP1 ENO3 ENOSF1 ENTPD4 EOGT EP300 EPB41L1 EPB41L3 EPC1 EPHA4 EPHB3 EPHB4 EPHX2 EPHX4 EPPK1 EPRS1 EPS8L2 EPSTI1 ERAL1 ERBB2 ERBB3 ERBIN ERCC5 ERLEC1 ERLIN1 ERMARD ERO1A ERP27 ESCO1 ESRP2 ETFB ETHE1 ETS2 ETV3 ETV6 ETV7 EXD3 EXO1 EXOC5 EXOC7 EXT1 EXTL1 EXTL2 EZH2 F11R F13A1 F8A1 FAM120AOS FAM120B FAM120C FAM13A FAM149A FAM171B FAM174A FAM177A1 FAM185A FAM241B FAM32A FAM3D FAM76A FAM76B FAM91A1 FANCA FANCD2 FANCI FARP1 FARS2 FASN FASTKD1 FASTKD3 FASTKD4 FASTKD5 FAT1 FBLN2 FBN1 FBN3 FBXL20 FBXL4 FBXL6 FBXO34 FBXO4 FBXO42 FBXO9 FBXW2 FCGBP FCGR2A FCHSD2 FEM1A FEM1B FEM1C FGD3 FGD5 FIG4 FKBP10 FKBP11 FKBP4 FKTN FLCN FLNA FLNB FLYWCH1 FMNL3 FMO2 FMR1 FOCAD FOS FOXM1 FOXS1 FPR3 FRA10AC1 FRG1 FRK FRY FRYL FTH1 FTO FUCA1 FURIN FUT8 FXR2 FYB1 FYN FYRD1 FZD4 FZD6 FZD7 GAB1 GABARAPL1 GABBR2 GABPA GABRB3 GABRP GADD45G GALK2 GALNT14 GALNT18 GARNL3 GART GAS6 GATA3 GATAD2B GATB GBA2 GBE1 GBF1 GBP3 GCC2 GDAP2 GDI1 GEMIN4 GEMIN8 GEN1 GFOD2 GGA2 GGH GGT1 GIGYF2 GIMAP2 GIMAP5 GIMAP6 GIMAP7 GK5 GLUD1 GLYATL2 GMDS GNA11 GNAS GNL3L GNLY GOLGA1 GOLGA4 GOLGA5 GOLPH3 GON4L GORASP2 GOSR2 GPAA1 GPATCH2 GPATCH4 GPHN GPN2 GPR107 GPR160 GPS1 GPSM2 GPT2 GRAMD1A GRAMD2B GRAMD4 GRB10 GRHL1 GRIA2 GRIK1 GRIPAP1 GRK3 GSDMB GSTA2 GSTA4 GSTM5 GSTO1 GSTP1 GTF3A GTF3C5 GTPBP1 GTPBP4 GTSE1 GUCD1 GUCY1A1 GUCY1B1 GZF1 GZMB HACL2 HAPLN3 HAT1 HAUS3 HBA2 HCCS HCLS1 HDAC3 HDAC5 HDAC8 HDC HDDC2 HDHD2 HDHD3 HDLBP HEATR3 HEATR5A HEATR6 HECTD1 HECTD3 HELLS HERC2 HERC3 HES6 HFE HID1 HILPDA HIPK2 HLA-A HLA-B HLA-C HLA-DOA HLA-DOB HLA-DPB1 HLA-DQA1 HLA-DQA2 HLA-DQB1 HLA-DQB2 HLA-DRB1 HLA-DRB5 HLA-F HLA-G HMGCR HMGN5 HMMR HNRNPA0 HNRNPAB HNRNPUL2 HOMEZ HOXC6 HPDL HPS3 HPS4 HS1BP3 HSD17B10 HSD17B7 HSD3B7 HSPA1B HSPA6 HSPBAP1 HSPG2 HSPH1 HTN3 HTT HYAL2 HYCC2 IAH1 IARS2 ICMT IDE IDH3A IDS IFI44 IFITM2 IFNAR2 IFT122 IFT46 IFT80 IGFBP7 IGFLR1 IGLL5 IGSF10 IGSF9 IL10 IL17RB IL34 IL6ST IMMT IMPDH2 INF2 ING3 INPP5F INTS1 INTS3 INTS4 INTS6L IP6K2 IPO11 IPO7 IPO8 IQCB1 IQGAP3 IRAK1 IRF2BP2 IRF8 IRS4 IRX1 ISCA1 ISM1 ITGA11 ITGA3 ITGB1BP1 ITGB2 ITGB4 ITGB6 ITGBL1 ITPR3 ITPRID2 ITSN2 IWS1 JADE2 JAG1 JHY JMJD4 JMJD8 JOSD2 KANK1 KANK2 KANSL1 KANSL1L KAT6A KATNA1 KCNAB2 KCNG1 KCNK1 KCNMA1 KCNS3 KCTD1 KCTD20 KCTD7 KDELR3 KDM1B KDM2A KDM4A KDM4C KDM5B KDM6A KDM7A KHNYN KIAA0319L KIAA0753 KIAA1217 KIAA2013 KIF13A KIF15 KIF16B KIF22 KIF26B KIF27 KIF2C KLC2 KLF9 KLHDC2 KLHL2 KLHL23 KLHL27 KLHL36 KLHL7 KLK10 KLK11 KLRG1 KMT2A KMT2C KMT2E KNL1 KNOP1 KPNA4 KPNA6 KPNB1 KRABD2 KRI1 KRIT1 KRT15 KRT17 KRT19 KRT222 KRT23 KRT6B KRT8 KTN1 KYNU L3MBTL2 LACTB2 LAIR1 LAMA2 LAMA4 LAMA5 LAMB3 LAMC1 LAMC3 LAMP2 LARP1 LARP1B LARP4 LARS1 LARS2 LAS1L LATS2 LDAF1 LDLRAD3 LDLRAD4 LETM1 LETMD1 LFNG LGALS8 LGMN LIFR LIG1 LILRB2 LILRB4 LIPT1 LLGL2 LMAN1 LMBR1 LMCD1 LNX2 LOC102724971 LONP1 LPIN1 LPIN3 LRCH3 LRIG1 LRP5 LRPAP1 LRR1 LRRC37A2 LRRC41 LRRC49 LRRC75B LRRC8D LRRCC1 LRRFIP1 LSP1 LST1 LTBP1 LTBP4 LTBR LTF LTN1 LYN LYSMD1 LZIC MACC1 MACF1 MADD MAEA MAK16 MAML1 MAN1A1 MAN1A2 MAN1C1 MAN2B1 MAN2B2 MAN2C1 MAP1LC3B2 MAP3K1 MAP3K4 MAP3K5 MAP4 MAP4K5 MAP7D1 MAP7D3 MAPK8IP3 MAPKAP1 MAPRE2 MARK1 MAST2 MASTL MAT2B MAVS MAX MBD1 MBD4 MBD6 MBNL1 MCEE MCL1 MCM3 MCM3AP MCM6 MCM7 MCPH1 MCRS1 MCUB MDC1 MECOM MECR MED12 MED14 MED16 MED18 MED21 MED24 MED29 MEF2D MEGF6 MEIS3 MELTF METTL13 METTL14 METTL15 METTL21A METTL23 METTL2A METTL2B METTL4 METTL9 MFN1 MFN2 MFSD11 MGA MGAT4A MGAT5 MGMT MGST3 MICA MICAL1 MICB MICU2 MIIP MINK1 MIOS MIS12 MKI67 MKKS MLEC MLF1 MLH1 MLH3 MLLT10 MLST8 MME MMP1 MMP10 MMP14 MMP7 MMS19 MMUT MNAT1 MNMIP1 MNT MORC3 MORC4 MPDU1 MPDZ MPHOSPH6 MPHOSPH8 MPHOSPH9 MPST MRAS MREG MRNIP MRPL10 MRPL14 MRPL18 MRPL20 MRPL21 MRPL38 MRPL4 MRPL46 MRPL52 MRPS16 MRPS21 MRPS25 MRPS28 MRPS31 MRS2 MSANTD2 MSANTD4 MSI2 MSL3 MSLN MSR1 MST1 MST1R MSTO1 MT1E MTA1 MTA3 MTFP1 MTFR1 MTHFR MTIF2 MTMR11 MTOR MTR MTRF1L MTRR MTUS1 MUC15 MUC16 MUC2 MUC20 MUC5B MUC6 MUCL1 MYCBP2 MYL6 MYO15B MYO18A MYO19 MYO1E MYO1F MYO5B MYO5C MYO6 MYOF MZT1 NAA40 NAA50 NAB1 NADK NAF1 NAGPA NAGS NAV2 NAXD NBAS NBL1 NBN NBPF15 NBPF6 NCAPD2 NCAPD3 NCAPG2 NCAPH NCBP1 NCBP3 NCF1 NCOA3 NCOA4 NCOA6 NCOA7 NCSTN NDC80 NDFIP1 NDST2 NDUFA11 NDUFA3 NDUFAF1 NDUFAF7 NDUFB8 NDUFS4 NEIL1 NEIL2 NEK10 NEK3 NEK4 NEK9 NELFA NELFCD NELFE NES NET1 NEURL4 NF1 NF2 NFAM1 NFKB1 NFS1 NFXL1 NGDN NGFR NGLY1 NHLRC2 NHLRC3 NIBAN1 NIBAN2 NID1 NIFK NIN NISCH NKIRAS2 NLN NLRC5 NLRP2 NLRX1 NMRAL1 NMT2 NOAZFP NOB1 NOC2L NOL4L NOL6 NOMO1 NOP14 NOP58 NOTCH2 NOVA1 NOXA1 NPAT NPC1 NPEPPS NPL NPR2 NQO2 NR1H2 NR4A1 NRBF2 NRBP1 NSF NSL1 NSMCE2 NT5C NTPCR NUB1 NUCB2 NUCLEOLIN NUDT15 NUDT5 NUDT8 NUMA1 NUP107 NUP160 NUP188 NUP205 NUP210 NUP42 NUP54 NUP58 NUP85 NUP93 NUP98 NXPE3 OAS2 OCIAD1 OCLN ODF2 ODF2L ODR4 OGDH OGFOD1 OGFOD2 OGFR OGFRL1 OGG1 OLFML1 OLFML2B OPA1 OPTN ORAI3 ORC1 ORC2 OSBP OSBPL11 OSBPL5 OSBPL8 OSGEP OSMR P2RY2 P3H3 P4HA3 P4HTM PABIR1 PACRGL PACSIN3 PAK1 PAK3 PAN2 PAN3 PANX1 PAPSS1 PARD3 PARG PARL PARP10 PARP12 PARP14 PARP4 PARP9 PARPBP PARVB PARVG PATL1 PATZ1 PAXIP1 PBLD PBRM1 PBX1 PBXIP1 PCBP2 PCCA PCF11 PCGF3 PCM1 PCNT PCP4L1 PDCD11 PDCD2 PDCD6IP PDE4A PDE4DIP PDE8A PDGFRA PDGFRB PDHX PDIA3 PDIA6 PDP1 PDS5A PEG10 PEPD PER1 PEX2 PEX26 PEX3 PEX5 PEX6 PFKFB3 PGAP6 PGD PGM2 PHB2 PHETA2 PHF10 PHF20 PHF8 PHIP PHKA2 PHKB PHLDA2 PHLDB1 PHRF1 PI4KA PIEZO1 PIEZO2 PIGC PIH1D1 PIK3C3 PIK3CA PIK3CB PIK3R3 PILRA PILRB PISD PKD1 PKD2 PKN2 PKP1 PKP3 PLA2G12A PLA2G4C PLAA PLAT PLAU PLCD3 PLCG1 PLEC PLEK2 PLEKHA3 PLEKHA5 PLEKHF2 PLEKHG3 PLEKHG4 PLEKHM1 PLIN3 PLK1 PLK3 PLOD2 PLPBP PLPP2 PLPP5 PLXDC2 PLXNB2 PLXNB3 PLXNC1 PLXND1 PNKP PNMA1 PNN PNPLA8 PODXL PODXL2 POGLUT1 POGZ POLA2 POLDIP3 POLK POLQ POLR1E POLR2E POLR2H POLR2I POLR3D POM121 POSTN PPA2 PPARD PPFIA1 PPIE PPIG PPIL2 PPIP5K1 PPIP5K2 PPM1B PPM1D PPP1R10 PPP1R11 PPP1R13B PPP1R13L PPP1R15A PPP1R21 PPP2R3A PPP2R5E PPP6R2 PPT2 PPWD1 PRCP PRDM2 PRDM4 PRELID3B PREP PRH1 PRIMPOL PRKAG2 PRKAR2A PRKCD PRKCH PRKDC PRKRIP1 PRMT1 PRMT5 PRMT9 PROCR PROM2 PRORP PRPF39 PRPSAP2 PRR11 PRR14 PRR14L PRRC2A PRRC2B PRRC2C PRRT2 PRSS1 PRUNE1 PSAP PSD4 PSIP1 PSMA6 PSMB5 PSMB7 PSMD13 PSMD14 PSME3IP1 PSME4 PSMG1 PSORS1C1 PSRC1 PSTPIP2 PTBP2 PTGFRN PTK7 PTMA PTN PTPN1 PTPN23 PTPRC PTPRM PTPRS PTPRU PTTG1 PTTG1IP PUM3 PWP2 PXDN PXK PXMP2 PYGL QRSL1 R3HCC1 R3HDM2 RAB20 RAB23 RAB2B RAB3IP RAB6A RABGGTA RABGGTB RABL2A RAD21 RAD51C RALA RALY RAMP3 RANBP10 RANBP9 RAP1GAP RAPGEF1 RAPGEF3 RARS1 RASD1 RASIP1 RASSF1 RB1CC1 RBBP6 RBL2 RBM12B RBM17 RBM22 RBM26 RBSN RCBTB2 RCE1 REEP4 RERE RESF1 RETREG2 RFC2 RFC4 RFK RFT1 RFWD3 RFX5 RGCC RGL2 RHOH RHOT2 RIF1 RIGI RILP RIMKLB RINL RIPK2 RMDN1 RMDN2 RMDN3 RMI2 RMP64 RNASEH2A RNASEH2C RNASET2 RNF10 RNF113A RNF123 RNF139 RNF145 RNF146 RNF168 RNF170 RNF19B RNF213 RNF217 RNF220 RNF26 RNH1 ROBO1 ROBO3 ROCK1 ROCK2 ROPN1B RORC RPAIN RPF2 RPL10 RPL11 RPL12 RPL13A RPL14 RPL19 RPL23 RPL32 RPL36AL RPL37A RPL38 RPL4 RPL7 RPP38 RPS23 RPS24 RPS6KA1 RPS6KA2 RPS6KA5 RPS6KB2 RPS6KC1 RPUSD4 RRAGD RRBP1 RREB1 RRM1 RRP7A RSL1D1 RSPO3 RTCB RTF2 RTL8B RUNX1 RUVBL1 RXRB RXYLT1 RYR1 S100A11 SAA2 SACK1B SAMD1 SAMD9 SAMD9L SAMHD1 SAP30BP SATL1 SBF2 SBNO1 SCAF11 SCAF4 SCAF8 SCAMP4 SCAP SCD SCGB2A2 SCMH1 SCO1 SCOC SCYL3 SDC1 SDC3 SDC4 SDCBP2 SDHAF4 SEC14L1 SEC23IP SEC24C SEC63 SEH1L SELENON SELENOP SELL SEMA5A SENP1 SENP2 SENP3 SENP6 SEPHS1 SEPHS2 SERHL2 SERINC2 SERPINA1 SERPINA11 SERPINB5 SERPINB8 SERPINE1 SESN1 SETD3 SETD7 SF3B2 SF3B3 SFMBT1 SFPQ SFRP2 SFXN1 SFXN2 SGK1 SGO2 SGSM3 SH3BGRL2 SH3GL1 SH3RF1 SHC1 SHKBP1 SHROOM3 SIAE SIK1 SIM2 SIMC1 SIN3B SINHCAF SIRPA SIRT3 SKA2 SKIC2 SKIC3 SKIL SKP2 SLC12A4 SLC12A7 SLC12A8 SLC15A2 SLC15A3 SLC16A3 SLC16A7 SLC18B1 SLC19A2 SLC1A4 SLC20A2 SLC25A10 SLC25A20 SLC25A23 SLC25A26 SLC25A32 SLC25A37 SLC25A40 SLC26A2 SLC27A1 SLC2A4RG SLC30A6 SLC31A1 SLC35A2 SLC35B1 SLC35B2 SLC35B4 SLC35E3 SLC37A2 SLC39A10 SLC41A3 SLC43A2 SLC44A1 SLC46A3 SLC4A2 SLC4A7 SLC50A1 SLC61A1 SLC7A1 SLC7A6 SLC7A8 SLC9A1 SLF2 SLFN11 SLFN12 SLFN13 SLMAP SLTM SMAD4 SMAD5 SMAGP SMARCC1 SMARCC2 SMARCD3 SMC1A SMC6 SMCHD1 SMCO4 SMG1 SMIM7 SMPD1 SMPD4 SMPDL3B SMTN SMYD5 SNAP23 SNCG SNRNP200 SNU13 SNURF SNX10 SNX11 SNX14 SNX19 SNX27 SNX7 SON SORBS1 SORBS2 SORBS3 SORD SOX9 SP140L SPAG4 SPAG9 SPARCL1 SPATA6 SPATA7 SPECC1L SPEN SPG11 SPG7 SPON1 SPOUT1 SPRYD7 SPTAN1 SRBD1 SRCAP SREBF1 SREBF2 SRFBP1 SRGAP2 SRP14 SRP72 SRPK1 SRPK3 SRPX2 SRRM2 SRRT SRSF5 ST3GAL4 ST8SIA6 STAB1 STAG1 STAT3 STAT5A STAU2 STEAP1 STEAP1B STK32C STK36 STK38 STK39 STPG1 STRADB STRBP STRN STT3B STX18 STXBP2 STXBP3 STYXL1 SUGCT SULF1 SULF2 SULT1A1 SULT1A2 SUMO3 SUN1 SUN2 SUPT16H SUPT20H SUPT5H SURF1 SUZ12 SVEP1 SVIL SYNE2 SYNJ2 SYNM SYNPO SYPL1 SYT7 SYTL2 SZT2 TAB1 TACC1 TACC2 TACC3 TADA1 TADA2B TAF1C TAF2 TANC1 TANGO6 TANK TAPBP TAPBPL TAPT1 TARBP2 TARDBP TARS3 TASOR TASOR2 TASP1 TATDN1 TATDN2 TBC1D10C TBC1D14 TBC1D15 TBC1D2 TBCC TBCCD1 TBP TC2N TCFL5 TCN2 TCOF1 TCTN1 TCTN2 TEAD2 TEAD4 TEP1 TEX2 TEX30 TF TFCP2 TFEC TFF3 TGFB3 TGM5 THADA THAP12 THAP2 THAP3 THBS2 THBS4 THEM4 THEMIS2 THOC5 THRSP THUMPD1 THUMPD2 TIFA TIGIT TIMM44 TIPARP TJAP1 TJP1 TJP2 TJP3 TLCD1 TLE1 TLK1 TLK2 TLN1 TLR1 TLR2 TM7SF2 TM9SF4 TMA7 TMCO4 TMED4 TMED9 TMEM107 TMEM120B TMEM132A TMEM140 TMEM144 TMEM168 TMEM176A TMEM192 TMEM204 TMEM216 TMEM223 TMEM242 TMEM63A TMEM64 TMEM68 TMEM70 TMEM79 TMEM98 TMEM9B TMPRSS13 TNFAIP2 TNFRSF10B TNFRSF1A TNFRSF1B TNFSF12 TNKS TNPO1 TNPO2 TNPO3 TNRC18 TNS1 TNS2 TNS3 TNXB TOM1 TOP1MT TOP3B TOPBP1 TOPORS TOR1AIP1 TOR1B TOR3A TOX4 TP53 TP53BP1 TPCN1 TPCN2 TPD52 TPI1 TPM1 TPP2 TPR TPRG1 TPSAB1 TPSB2 TPSD1 TRAF3IP2 TRAF6 TRAP1 TRAPPC12 TRAPPC14 TRAPPC5 TRAPPC8 TRIB1 TRIB2 TRIM21 TRIM23 TRIM24 TRIM26 TRIM32 TRIM33 TRIM45 TRIM8 TRIO TRIP10 TRIP11 TRIP6 TRMT1 TRMT2B TRO TROAP TRPM4 TRPM7 TRPS1 TRPV2 TSC22D1 TSC22D2 TSLIG2 TSLIG3A TSPOAP1 TSPYL1 TTC12 TTC13 TTC17 TTC33 TTC38 TTC39C TTC7A TTF2 TTLL12 TTLL3 TTLL4 TUBA1C TUBE1 TUBG1 TUBGCP4 TUBGCP6 TULP3 TUT7 TWF1 TXLNA TXLNG TXN TXNIP TYW2 TYW3 UACA UBA1 UBA6 UBA7 UBAC1 UBAP2 UBAP2L UBE2E3 UBE2I UBE2N UBE2O UBE2Q2 UBE2T UBE2V1 UBE3B UBE3C UBQLN2 UBR2 UBR3 UBR7 UBTD1 UBXN11 UCP2 UEVLD UGGT1 UGGT2 UNC119 UNC13B UNC13D UPF1 UPF3B UQCC1 USP10 USP13 USP14 USP18 USP19 USP22 USP25 USP3 USP30 USP32 USP33 USP34 USP35 USP36 USP54 USP6NL USPL1 UST UTP14A UTP23 UTRN VARS2 VAT1 VCL VEGFB VEZT VGLL4 VHL VIRMA VN1R1 VPS13A VPS13B VPS13D VPS53 VPS54 VTI1B WASF2 WASHC2C WASHC4 WASHC5 WDFY1 WDFY3 WDR1 WDR11 WDR18 WDR3 WDR35 WDR43 WDR46 WDR5 WDR59 WDR6 WDR62 WDR83OS WDR91 WDSUB1 WDTC1 WHAMM WHR1 WRNIP1 WSB1 XAB2 XCL1 XDH XPO7 XRCC2 XRCC6 XXYLT1 YEATS2 YIPF5 YWHAG ZACN ZBP1 ZBTB10 ZBTB38 ZBTB6 ZBTB7B ZC3H13 ZC3H3 ZC3HAV1 ZC3HC1 ZCWPW1 ZDHHC11 ZDHHC16 ZDHHC2 ZDHHC5 ZFAND5 ZFP30 ZFP90 ZFP91 ZFYVE1 ZFYVE16 ZFYVE9 ZMAT1 ZMYM1 ZMYM5 ZMYND19 ZNF12 ZNF133 ZNF135 ZNF14 ZNF140 ZNF143 ZNF180 ZNF181 ZNF182 ZNF184 ZNF202 ZNF211 ZNF227 ZNF23 ZNF256 ZNF276 ZNF28 ZNF283 ZNF302 ZNF320 ZNF33B ZNF345 ZNF347 ZNF35 ZNF354A ZNF354C ZNF358 ZNF37A ZNF385A ZNF394 ZNF397 ZNF404 ZNF408 ZNF417 ZNF426 ZNF428 ZNF43 ZNF436 ZNF439 ZNF440 ZNF443 ZNF468 ZNF473 ZNF493 ZNF507 ZNF514 ZNF518B ZNF528 ZNF529 ZNF532 ZNF544 ZNF547 ZNF548 ZNF551 ZNF561 ZNF563 ZNF583 ZNF586 ZNF587 ZNF589 ZNF592 ZNF595 ZNF598 ZNF606 ZNF609 ZNF611 ZNF613 ZNF626 ZNF639 ZNF641 ZNF644 ZNF669 ZNF671 ZNF672 ZNF687 ZNF7 ZNF700 ZNF711 ZNF717 ZNF721 ZNF740 ZNF765 ZNF777 ZNF780A ZNF785 ZNF799 ZNF808 ZNF814 ZNF816 ZNF839 ZNF841 ZNF845 ZNF90 ZNF92 ZNF93 ZNFX1 ZNG1A ZNG1B ZP3 ZRANB1 ZSCAN2 ZSCAN21 ZSCAN30 ZSCAN32 ZSWIM1 ZSWIM8 ZW10 ZWILCH ZWINT ZYG11B
